Gene lists read by software from the paper's tables and supplementary files (Rummagene). Names were converted to human gene symbols, whatever the organism studied; row order is not kept.

Genes (1233): TRRAP, IK, PUF60, NONO, ABI3BP, PGLS, DPY30, ARID1A, PHGDH, GJA1, MYADM, TPR, NT5E, DBNL, HBA2, CSPG4, ANKHD1, RPL13A, SEC63, RPL36, AP2A1, U2AF2, COPG1, CD248, RRBP1, SNRPD2, ARPC1B, AIMP2, FAM114A1, CLTC, MAP4K4, ELN, SFPQ, NOLC1, RPL22, MVP, RPL31, ARL6IP4, ALB, NHP2, CLIC1, RPS13, ST13, SIPA1L1, ACTN4, KRT17, NUP85, UGP2, NUFIP2, ANXA1, TGFBI, FANCM, DDR2, DDX39A, RBM19, MYL6, HSPA9, EEF1D, SH2D4A, DDX50, SRP14, FLNB, FUBP3, LMNB2, TUBA1B, G6PD, RAB7A, THOC6, ILK, LASP1, WDR12, NOC2L, LUC7L2, RPL30, BTF3, RPL15, RPL24, RPS4X, EML3, MTA2, SRSF7, RASA3, VCL, LARP1, PRRC2A, PRKDC, RPS15A, CHERP, PSIP1, COL1A2, UTP14A, AFAP1, QARS1, BOP1, RALY, KHSRP, RANGAP1, SNX2, VASP, TNS2, BOD1L1, FAU, S100A4, CDH11, ITGB1, PRDX6, ATP6V1A, HTRA1, RPL35, RPS9, ATRX, ATL3, SERPINB6, ARF3, SART1, PFKL, NSD3, EEF2, RPS11, PEA15, IPO5, RFC3, AQR, TERT, DGKA, DDRGK1, RPS14, KRT1, GAPDH, CAPNS1, GDI2, MMP14, ASCC2, H2AZ2, STK24, G3BP1, HSP90B1, CORO1C, FGF2, KPRP, HSPG2, SLC25A5, ZC3H14, PDLIM4, PSMD12, TP53BP1, TMOD3, RBBP4, XPO1, GOLGA2, MCCC2, RPS12, PNO1, MACROH2A2, ACTL6A, CAPZA2, ENY2, ERH, COL12A1, DDX27, PLCB4, WDR74, SRRM2, NUP43, HARS1, SUN1, RPS23, H2BC14, PRPF6, CDC42BPA, PRDX1, MACROH2A1, SERPINE1, HNRNPU, SYNM, RPS16, NEK7, PDIA5, DARS1, PALLD, NOP16, CPNE1, RPL28, PIP5K1A, FLG2, MYL12A, GLYR1, TRA2B, CNBP, TNPO1, FNDC3B, ATP5F1A, CORO1B, RPL8, GNL2, GLG1, JAG1, PIP4K2A, CCT6A, EPHA2, GTF2H2, MOXD1, HERC4, MYO18A, CALR, HDLBP, MAP1B, RPL13, PDCD6IP, TGFB1I1, FN1, RAD21, RPL27A, ACLY, CSRP1, RBM25, H2AC6, ATXN2L, CTNND1, AP3S1, SLTM, MYO1C, PPP1CB, YWHAB, LPP, LMAN1, CNN2, ITGA2, DNM2, SRSF10, PAK2, ARHGAP18, TSLIG3A, PDLIM5, COPB2, HSPA8, ASPH, PDS5B, KRT16, SRSF3, USO1, PLIN3, TNC, THOC3, HSPA1B, CAPZA1, SERBP1, ALDOA, LRRC59, MAP1S, SNRPB, NOP10, H1-5, MSN, ADGRL2, PRRC2C, TGM2, U2AF1, NFIC, MPZL1, NUP88, PAWR, ACTN2, HSP90AA1, CCN1, SMARCE1, NAP1L1, ZC3H4, PCBP2, PPP2R1A, RPF1, ZNF326, HADHA, ZYX, FBN1, CMAS, STT3B, RPL32, VCP, DBN1, GANAB, CCDC71L, CCT7, RPL7A, CTNNA1, TPI1, UTP4, NUP98, RIF1, DNAJC13, EIF3I, H3C1, CALD1, RRP1, FASN, ARCN1, VTN, G3BP2, PPP1R12A, KTN1, TUBB4B, VPS35, NOP58, DSP, FAM120A, FAT4, CDC27, COPA, BUB3, HMGB2, ITGAV, PDLIM1, LTBP2, DIAPH1, HNRNPC, PUM3, RPL18A, CFL1, IKBIP, SUGP2, CD59, MAP7D1, NOC4L, NAA15, SEC24D, SNRNP70, NOP53, COPZ1, RFLNB, SRPRB, S100A11, U2SURP, GEMIN5, PGAM1, SP100, WDR43, RAB18, BRIX1, KARS1, SNU13, SYNE3, COPE, MAK16, SRSF11, RPF2, SDCBP, CYFIP1, KIF23, RRP15, PML, HDAC2, EIF2S2, EXOC2, RPL26, PPP1R9B, EGFR, PPP1R10, EEF1E1, SPAG9, EXOSC6, PBRM1, COL1A1, XPC, CANX, ANAPC7, USP5, PCDHGC3, SERPINB3, MRPS12, RRS1, PCCA, DPYSL3, SERPINH1, DCAF13, DDX23, HADHB, RPL10A, CEP170, SNRPF, AHNAK2, AIMP1, SNX18, TUBB, SRPK1, NUP50, BCLAF1, NRP1, RBBP6, POF1B, EXOC1, SMARCD2, ZFR, DR1, RAB1B, TFRC, WDR18, POGZ, SRRM1, EIF4G2, SMARCA2, FAP, NEMF, PFKP, MARS1, KRI1, EXOSC3, DES, CBR1, ITGB5, RPS10, EIF2S1, NPTN, ACTR2, ZC3H11A, RPS6, EDC4, MGST3, GNAI2, SYNPO, PPP1R18, P4HB, MTCL1, KRT2, SAFB2, NUP155, HINT1, DDX17, PDIA3, SMCHD1, KRT5, NUP93, SNRPA1, SLC25A6, TRIP6, WDR1, TAGLN2, TKT, SEPTIN9, CNN3, DNMT1, MGLL, ARPC3, WDR75, NACA, MED1, RPS29, RPLP2, AHCTF1, HNRNPD, DDX52, ATP5F1B, H1-4, TEX10, LMNB1, CNP, CPNE3, NIFK, PSMC5, MAGOHB, NQO1, EIF3F, PRPF31, RHOC, PPAN-P2RY11, LMNA, TNXB, POLR2A, NUP214, PPFIBP1, CDC37, RPS4Y1, CACNA2D1, GCN1, SRSF1, HMGN2, CAPN2, H1-3, IARS1, ITGA3, TCOF1, GPC1, NUMA1, COL2A1, CCT4, SNRPE, AP2M1, RPS17, CDC23, ATP2B4, ABCF3, RRP7A, AKAP9, MYO5A, MAGT1, TUBB3, LUZP1, CAPZB, PLEC, PXN, KRT9, STAT1, PPIB, DOCK10, KRT78, CNOT12, ARHGEF2, HNRNPH1, ADD3, CEBPZ, SF3B2, SNX6, EIF3CL, FMN2, APPL2, FBLN1, PPIG, ADAR, RRP1B, PTK7, ARF4, EEF1G, SMN2, HMGB1, BMS1, SUPT16H, YWHAH, HNRNPUL2, CAND1, ANXA11, DAB2IP, THOC5, RFC2, DLG5, POLR1E, UTP15, NUP153, MYO1E, RPL14, SLC25A3, S100A16, ABCD3, SF3B1, RPL18, EIF2B4, RPL11, DHX29, FYTTD1, TNFRSF11B, CCT2, RACGAP1, EIF3B, XRCC6, RTCB, SMARCA4, EPRS1, LGALS3, EXOSC9, EXOSC10, SRBD1, SNX1, LOXL2, RPL12, H2BC17, IMPDH2, ANXA5, MTDH, KRT6A, HNRNPF, ANXA6, NOP2, FBL, SERPINC1, RPL38, S100A9, NUP54, MYH14, PABPC1, NOL11, YWHAE, WDR46, SNRPD1, CEMIP, MDN1, CCDC80, LRRFIP1, SPATS2, RPS20, CALML5, ESYT2, KNOP1, AP3D1, BAZ1B, TXLNA, LRRC47, UTP18, EZR, WDR36, KANK2, PKP1, NFIX, MYL1, RPL7, ITGA5, NSUN2, CETN2, POLR2B, DENR, CCT3, GART, ARPC4-TTLL3, TAGLN, EIF5A, JCAD, RAN, EHD2, AKAP12, MAP4, SERPINE2, HDAC1, TOP2A, TMPO, TAF1, ACTG1, MYO9B, DCTN1, DRG1, NES, LTBP1, MICAL2, CACYBP, TRIP12, CAP1, PLXNB2, TFB1M, STAG1, SNRNP40, TPM2, NUP205, NUP160, FERMT2, RANBP1, DNTTIP2, NUP62, MBD2, DKC1, NAT10, EXOC3, GTF2H4, PGAM5, OXSR1, ABCF1, DIDO1, RBM17, SUN2, HNRNPK, DDX5, RPL34, NUP188, SRSF2, SBDS, RPL19, ATAD2, DDX6, BUD31, HNRNPH2, MAP1A, GSN, TUBB6, SMARCA5, AKR7A2, SEC23A, CALM3, CEBPB, TCERG1, SCARF2, RUVBL2, ACTN1, SQSTM1, JUP, ATAD3A, DCD, CHCHD3, CDC5L, SRGAP1, TTN, DNAJC2, RPS3A, MCCC1, TPX2, KIF5B, PCDHGB2, TJP1, KPNB1, KRT10, MECP2, SEC16A, UPF3B, KRT6B, COPZ2, RECQL, ERCC3, PARVA, ITIH3, PNN, ZNF638, OGT, AP2B1, SLIT2, ARPC5, DHX15, RPL3, ITPRID2, PC, PLS3, TMEM214, SYNE1, ATP5F1C, NOL9, ENG, DHX9, TOMM34, PCBP1, ZC3H15, SMARCC2, TUFM, TOR4A, MYL9, YWHAQ, IGFBP7, EIF3M, AP3M1, SLC25A1, VAT1, SMC4, NOL6, TUBB2A, PDIA6, CTNNB1, PDE4DIP, RPS5, PRKAR2A, ANKRD13A, TMEM43, GIPC1, EIF2B3, RPL21, GOLGA3, LMO7, IPO7, KRT6C, ENPP1, SEC22B, FTSJ3, EIF5B, FSCN1, TWF2, FRMD6, LPXN, VARS1, MYLK, FARP1, RPL27, SEC13, DDX20, POLR1A, EFTUD2, GREM1, URB1, THYN1, FYCO1, RPL5, SORBS3, EHD4, PPFIA1, UTP20, DDX3X, EMD, RBBP7, CD44, PHF3, CDH13, TRIOBP, CTTN, CKAP5, ARPC5L, UPF1, RPLP1, KIRREL1, POM121C, AHNAK, MAP2, TOP1, CCT8, ADD1, SPATS2L, RRP8, HEATR1, PCM1, NUP35, RPL29, SF3B3, SRP68, LAS1L, GAR1, EEFSEC, OTUB1, NMT2, GULP1, RPL7L1, KRT14, COL6A1, KPNA4, PRDX5, RAE1, EP400, DSG1, ANXA7, SUMO2, SVIL, FAT1, POLR1G, DSTN, PWP2, EIF6, SEPTIN2, MKI67, TLN1, S100A8, DNAJA1, ELOC, PEAK1, COL5A1, LDHA, PELP1, ACTR1A, SNRPG, ACTR3, PES1, MYH10, ACO1, RPL23, RSF1, DYNC1I2, SMC3, CCN2, SYNCRIP, CDC42, DAPK3, NOP56, HNRNPA3, UFL1, BAG2, ERCC6, RPN1, DDX18, TPM3, GRAMD2B, RRP12, SMC1A, PDGFRB, MPRIP, SWAP70, PSMC4, ATP6V1C1, DPP4, NCKAP1, FUS, SNX9, NF2, DIMT1, TRIM25, DNM1L, EXOC4, RPSA, RPL6, CDH6, GATAD2A, HNRNPA1, RAB14, RUVBL1, H4C1, CDH2, DOCK7, DDX21, TNS1, LSM12, SON, CAVIN3, DDX24, PAICS, PARP1, H3Y1, PHLDB2, DDX47, POLR2E, POP1, ZNF800, A2M, UAP1, SF3B6, TBL2, COL6A2, LACTB, BANF1, PTPRF, PTPRK, ARHGEF40, LIG3, DCTN2, SBF1, CUL4B, CAPN1, RPS26, SEPTIN11, THOC1, VDAC2, PLEKHA5, UTP3, FLNA, RPL36AL, EIF4A1, SCFD1, POLR1C, PXK, H3-7, RAB11FIP5, CDC42BPB, RBM42, LRRC15, AHSG, RPL17, RNPS1, SNX3, EIF4A3, ELOA, SAR1A, COPB1, NUP107, MYOF, WASHC5, SRSF5, RPL37A, VCAN, AP1M1, PRPF19, RCC1, STOM, KIF2A, HSPA14, UBAP2L, UTRN, IFI16, TXN, UBTF, UBA1, ITPR3, CHD4, SND1, RPL23A, ANPEP, SPTAN1, F3, EBNA1BP2, CDC40, FXR1, SENP3, NSA2, ILF2, THBS1, KCTD12, DKK1, YBX1, TOP2B, PDLIM7, HNRNPL, EIF4G1, RAI14, RBM14, ARPC2, SSRP1, THOC2, TCP1, CAST, PSMD3, EHD1, IMP3, RAB11A, GRN, CAMK2D, SNRPD3, COL6A3, GSPT2, NECTIN3, RBM39, S100A7, SMAD3, RDX, MYO6, KPNA3, OSBPL3, HNRNPUL1, PXDN, NUMB, MYBBP1A, PTGES3, S100A10, NEXN, SMARCB1, SRP72, CLIC4, UGDH, WDR3, USP16, RPS27, SNW1, CAV1, DPYSL2, GPS1, SNRNP200, SAP18, MEGF6, TRAM1, FHL2, NFASC, SLC25A11, SCIN, ABCF2, TRIM28, DPM1, ILF3, SUB1, AATF, SRPRA, FBLN2, SURF6, ANXA2, ASCC3, PRNP, PRKAR1A, HSPA5, IMMT, RPL4, SMARCC1, RPS25, NUP133, RPS2, EIF3L, TUBA1C, RAB3B, EIF2S3, MRC2, PALM2AKAP2, MAGED2, CHAMP1, H1-0, AARS1, EEF1B2, LRP1, RAB2A, PSMC2, GNB2, PFN1, EIF3D, HP1BP3, DST, MACF1, HNRNPM, ENO1, EEF1A1, PPIA, ARHGDIA, MXRA8, SPECC1L, RPS7, MATR3, SERPINB2, ACTC1, NOC3L, RNH1, VASN, THRAP3, RECK, RPLP0, PTBP1, FLNC, UPF2, YWHAZ, PRP4K, PRDX2, VIM, CD109, CAPRIN1, TPM4, RNF2, SEMA3C, PABPC4, DDX1, RAB34, ZC3HAV1, UTP6, ACTBL2, MAPK1, HSP90AB1, RBPMS, DDX54, AP1S1, GFPT1, TPM1, HLA-A, XRCC5, ACIN1, ARHGAP1, CRABP2, PLCB3, MPHOSPH8, PRPF40A, GATAD2B, STK4, MFAP1, INF2, MICU1, AP1G1, CUL3, RPS18, MICU2, EIF5, FLII, ADNP, DDX56, H2AC11, RPP30, SH3GL1, AP3B1, TRIM56, PKM, RANBP2, LARS1, CBX3, RARS1, THBS2, RPS19, MYH9, SEPTIN7, RPS27A, MPHOSPH10, CKAP4, MYO1D, NOL10, EIF2AK2, RBM8A, SPOUT1, PCDHGA10, MYO1B, CAVIN1, CLIP2, NME2, IQGAP1, PSMC1, DEK, SEC31A, PRMT1, ELAVL1, UACA, PDCD11, THY1, EEA1, GTPBP4, PSME1, RABL6, TBL3, GNL3, CCAR2, FKBP10, TCF25, PRPF8, LIMS1, ROBO2, KIF2C, RASAL2, CALU, EIF3A, SPTBN1, RTRAF, EIF2A, RPS3, RFC1, COPS4, PSMD2, BCAS2, RPS8, NUCLEOLIN, RPL9, CCT5, ATP1A3, LYAR, RPL10, RPS24, DYNC1H1, AKAP13, SUMO1, CSDE1, SDAD1, SRP9, PSMC6, PGK1, COL3A1, DYNLL1, NOL7, RAC1, GBE1, VRK2, MCTS1, EMILIN1, MTA3, HSPB1, EIF2B5, PAPSS2, RSL1D1, ALCAM, LIMA1, ACACA, MAPRE1, PCCB, NPM1, PLRG1, PNPLA6, RPS15, HS2ST1, NIBAN2, OSBPL8, NOTCH2, POLDIP3, LGALS1
Column: mmc2.xlsx-Experiment_1_HGF_VIM_Ab-Alternate_ID

Genes (613): WDR1, CD59, MRC2, RMP64, RPL35A, MAP4, CACNA2D1, NOP56, WDR12, NOP16, LMNA, PFN1, RPL8, RPL17, SMARCC2, GSTK1, ARGLU1, PCDHGC3, ETFA, CENPC, RECK, SND1, ABCF1, SRP68, PRDX1, ATL3, H2BC17, COL5A1, GSN, RPL21, U2SURP, SNRNP200, HNRNPF, DLST, NIFK, HSPG2, FASN, IQGAP1, KRT86, ACTA1, H1-3, UGDH, ETHE1, RPS13, RPLP2, HSP90AA1, NOL11, BAG2, RPS8, MYO1B, U2AF1, RPS14, NQO1, CAV1, C3, SUMO2, AQR, THBS1, EHD2, NRP1, ALDH18A1, TMEM43, YWHAZ, NES, GREM1, RPF2, FAT1, MAGED2, BCAS2, ITGB1, CCT2, RPL10, SSRP1, FGF2, MFAP1, RPN1, RPF1, RPL24, DDX50, MYL9, FBLN1, KIF23, RPS6, RBM28, PNN, RACK1, CALR, NT5E, PDCD6IP, AEBP1, CEMIP, GBE1, RALY, H2BC13, MYO1C, NOP58, CDH11, SMARCA5, ITGA2, RPL12, EBNA1BP2, DYNLL1, TUBB4B, TBL3, THY1, ACTN4, CLIC4, RBBP4, PABPC1, PPIA, MYH9, KRT14, DES, F2, TERT, RPL7L1, NSA2, AP3S1, RBBP6, ANPEP, AP2M1, POP4, SUPT16H, RPS3A, CEBPZ, DCAF13, ITGA5, RPL38, ATP5F1C, HNRNPC, KRI1, ITIH4, DDX46, RPL14, NUCLEOLIN, HNRNPUL1, PTGES3, PCCA, DYNC1H1, WDR74, TFPI2, RPL37A, PDCD11, EHD1, NPM3, CKAP4, ZNF800, RRP15, GLUD1, ALCAM, ERH, RAB2A, RPS11, RRS1, NOL7, OAT, CTNNA1, RPL27, PFKP, LRPPRC, SNU13, EGFR, GAR1, BRIX1, RAB14, RAB11A, UBTF, RPL28, SRSF7, MMP14, HBA2, CCN1, RDX, NOL10, ENO1, COPA, GADD45B, SNRPD2, UTP4, LTBP1, RPL26L1, RRBP1, RFC1, RPL5, TRIP12, SRSF11, FBN2, RPS18, RPL34, FLT1, RPL18A, XAB2, ATAD3A, WDR75, RPS12, RPS3, MACROH2A1, RRP1, SEPTIN11, RPL30, ANXA1, RPL3, NOL9, RSL1D1, WDR36, COLEC12, PRPF19, IMP3, DDX24, SLIT2, ZNF668, NKAP, ANXA5, SERPINE2, UTP6, SNRNP40, RPL29, PSMD2, LDHB, COL6A1, DDB1, SNRPF, PRPF40A, LOXL2, MVP, PKM, ATP2A2, LACTB, CAVIN3, PML, EMILIN1, RPS24, TEX10, PPIB, CLEC3B, PELP1, SQSTM1, PLXNB2, PPIL1, UTP14A, HSPA1B, SUN1, RPS15A, RHOC, RPS7, ITIH2, RPL22, CANX, MYL12B, NHP2, TIMP3, SURF6, TGM2, LMO7, PBRM1, BAZ1B, DNTTIP2, TUFM, RPL13, SMARCA2, HTRA1, SEC22B, PRSS23, DDX10, HSPB1, SMARCA1, PDIA3, RPL23, ATP5F1A, GNL3, SDCBP, SPATS2L, SUGP2, HNRNPM, HSPA8, PES1, COL3A1, CAPN2, SRRM2, VCAN, NUMA1, SERPINH1, KRT2, RPS2, PRP4K, RPS9, LGALS1, LGALS3, CD109, NAT10, BANF1, FN1, TOP2B, ARPC2, ACTL6A, WDR18, NOTCH2, EEF2, SNRPE, HNRNPH2, ACAT1, CDC40, LRRC15, TFRC, BPNT2, BOP1, HSPD1, RNPS1, CD248, ARL8B, DKC1, KRT1, AHSG, KRT10, BAZ2A, PPAN, CCT4, HP1BP3, STT3B, RAB1B, MCCC2, IMMT, CRABP2, RBM25, TNC, DDX5, BCLAF1, MPHOSPH10, ACTN1, WDR46, SREK1, LARP7, ARPC4-TTLL3, DDX3X, NOP53, CETN2, DDX27, RPS16, TPT1, CAVIN1, LAS1L, RPS25, RPL31, GNL2, MYO5A, H1-5, KMT2A, SRP9, EFTUD2, RPL36AL, ARPC5, AURKAIP1, PCBP1, SON, COL6A3, RPL36, THRAP3, PCCB, CSPG4, S100A4, HNRNPH1, SERPINC1, HADHB, MME, IMP4, RBM14, ANXA2, ACADVL, RIOX1, KPRP, YBX1, MAGT1, SP110, MRPS15, HSP90AB1, RCL1, PHIP, FBL, FBN1, SRP14, SSBP1, EIF6, TOP2A, KRT9, CLTC, RPS4X, RPS27A, TMA16, COL1A2, CROCC2, NPM1, ADAMTS1, RACGAP1, HEATR1, CORO1C, SRP72, ARL6IP4, ERLIN2, KRT31, RPL32, DPP4, RRP8, GNB2, EEF1D, RPL19, MAK16, DDX54, RPL18, PCBP2, CBR1, RPL4, A2M, COL1A1, RPL7A, ARF3, TCOF1, DDX56, HSPA5, LDHA, PRPF8, HLA-A, GLYR1, CFL1, RPL11, H4C1, ITGAV, EEF1A1, SLC25A5, RPS5, SYNCRIP, SNRPB, POLR1G, ALDH7A1, ANP32E, RABL6, MAP1B, COL6A2, TLN1, PLRG1, DDX31, H2AC4, CHERP, RPL6, SCP2, TUBA1C, ACLY, SCAF1, GFPT1, TSR1, RPS20, CCN2, HNRNPU, TUBA1B, VAT1, FAM111B, RRP12, AURKB, PUM3, SLC25A6, VASN, AHCTF1, RPS23, TUBB, UTP18, HSP90B1, LMNB2, EIF5B, TOP1, RAC1, SRSF3, PPIG, TPM4, LLPH, RPL9, STAT1, H2AZ2, RPLP1, AP3M1, DSTN, PWP2, CDC5L, CALM3, GPC1, ARPC3, RNH1, RPS15, SDAD1, DKK1, RPS4Y1, LTBP2, RPS26, IARS1, EIF5A, ACIN1, ALB, SERPINE1, FLNC, PTPRK, NGDN, BMS1, WDR43, ATP5F1B, CCDC71L, RAB7A, HSPA9, PABPC4, SRRM1, AP3B1, MKI67, UTP3, CTNNB1, RRP9, H1-4, INA, SUB1, FLNA, CS, ACTR2, CSTB, RPLP0, TUBB6, RRP1B, PC, UTP11, SNRPD3, EEF1G, CAV2, RPL10A, MTA2, LRP1, RAN, RBM39, RSL24D1, FARP1, H3Y1, TOR4A, MYBBP1A, HADHA, NOC3L, RPL27A, ERCC6, WDR3, FTSJ3, POP1, ARID2, DHX15, LASP1, CD44, ABI3BP, NAP1L1, MYL6, SHMT2, SYNM, AHNAK, YWHAE, DDX23, DDX18, RBM22, SUMO1, PUF60, TUBB3, KPNB1, ACACA, RPL13A, CYB5R3, MECP2, ANXA6, P4HB, SNRPD1, RPL15, MCCC1, EIF4A1, KRT5, ACTR3, RPL7, ACTG1, ARPC1B, MYOF, DEK, FAM120A, GTPBP4, GAPDH, PRDX4, MLF2, GANAB, RPL35, CTSK, CLIC1, VTN, HDAC2, H3-3B, UTP15, SLC25A3, PLEC, AP3D1, XPC, TGFBI, F3, CDH13, MAP7D1, ITIH3, H2AX, FAM111A, CALU, MACROH2A2, SNW1, MATR3, RPL23A, GNAI2, FAP, RPS27L, BST1, DDX21
Column: mmc2.xlsx-Experiment_2_HGF_CT_NT_HA_Ab-Alternate_ID

Genes (881): LMNB1, PSMC2, RNPS1, PTPRB, EIF2S3, CCT2, P4HB, RPL37A, CD109, BAZ1B, MSN, SMARCD2, IARS1, ESAM, PSMC6, SLC16A3, MYO1B, DDX39A, S1PR1, IGF2BP1, MYL12A, MRPS23, ALB, LAMA4, DEFA1, AQR, CALM3, ITGA6, NUP205, GAPDH, CCT4, MAGT1, LRPPRC, RPL35A, SRPRB, WARS1, TOP2A, PCDH1, RASIP1, PRPF40A, HADHB, U2AF1, RPS27, CHERP, RSL1D1, SNRPB, ALCAM, YES1, COL5A1, CWC22, CRNKL1, AURKAIP1, CD55, RPL24, RCL1, MARS1, RPL36, SNU13, ARPC2, ACTA1, PSMD11, H4C1, ENG, PTGES3, AATF, WDR36, NUP93, NRP2, GNL2, RFC3, HSD17B12, RPL22, DDX24, MYOF, ACTG1, LDHB, EEF1D, KRT1, AHCY, SENP3, TRIP12, SMARCD1, CD46, SNRPF, KRT16, IGF2BP3, ECE1, RPS23, ATP5F1C, KRT6A, ATP5F1A, ZNF326, CSDE1, DDX52, MVP, RPS3, PSMD13, COPA, TUBB6, UTP6, DAG1, LDHA, CYB5R3, H2BC5, RBM14, HYOU1, KRT4, WDR12, NOL7, SRSF11, ERH, POR, EWSR1, CAPN2, RPL27, CETN2, ACTR3, DCHS1, DYNC1H1, HNRNPA2B1, KHSRP, MCAM, H2AZ2, CCT3, HNRNPH2, EEF1G, CCT6A, RFC1, SNAP23, SND1, MPZL1, H1-3, MECP2, BZW1, FLNC, HNRNPUL1, THBS1, UBN1, DDX3X, MAP7D1, PLXND1, ITGA2, SRP68, PPIG, HNRNPF, PML, PVR, RPS3A, RPL35, RAC1, MAP1B, FAT4, RPLP0, EIF3I, RPL7L1, MRPL15, LAS1L, ESF1, TMA16, RDH11, FUBP1, EEF2, ACSL3, RPL21, ACTN4, VTN, LBR, RAB10, DDX50, IMP3, TPR, PWP2, MYO5A, UTP11, IFI16, RPS15A, SERPINE1, STAB1, RAI1, GNAI2, MYL6, HLA-A, NACA, KRI1, RPS18, SMARCC1, TXNDC5, EIF4A3, KMT2A, RAD23B, NAP1L1, NUP155, INCENP, PRDX5, MDH2, NSD2, SUN1, ECHS1, AXL, EBNA1BP2, PRP4K, RPL26, RPS26, RBBP6, RPF1, NOP58, GAR1, NHP2, SMARCA1, ZNF800, NOL6, SNRNP40, DNTTIP2, UBTF, CENPV, COL18A1, RAB13, CALR, RPL4, ADGRL2, RPS9, RRP15, DDX23, NOTCH1, SCAF1, GLYR1, NT5DC2, KRT13, SURF6, UTP23, ARL6IP4, EIF4G2, GOLGB1, MYBBP1A, LONP1, PINX1, MATR3, OAT, WDR43, PSMD3, PECAM1, CAD, ILK, TUBB3, LAMB1, DDX31, DYSF, TUBA1A, HSD17B4, KRT2, SPOUT1, SUPT16H, ESYT1, PSMD1, BUD13, HDLBP, RPL30, CCDC71L, RPS7, RPS5, BBX, SRP9, ALDOA, ABCF1, ILF2, H1-0, PSMD6, ACADVL, RAB5C, RPL7A, CTNNB1, RPL14, CCDC137, DDX17, FAM111A, RPL12, SPTLC1, DCAF13, MYH10, SSRP1, SLC25A6, FLNA, KIF23, HNRNPA3, FRG1, TUBB2A, NUP107, FN1, TUBB, EPRS1, RAN, RTN4, AP2M1, CLIC1, PLEC, TUFM, TUBA1B, ATL3, HNRNPM, SRP14, COPB1, PES1, SHMT2, FARP1, RPS27A, POP1, LGALS1, VCP, CHD5, HSPD1, PLOD2, MFAP1, GTPBP4, CD93, CD44, DDX56, TFAM, HBA2, MYH9, RAB11A, SUN2, MGP, RBM28, DLST, F10, NT5E, EIF4G1, DKC1, MYO1D, ATRX, KCTD12, ANPEP, RPL17, DDX46, UPF1, RIOX1, ANXA2, GNL3, PPIA, CCT7, SAMM50, RPL7, COL8A1, NIFK, RPSA, ODF2, ARPC1B, ATAD5, PUF60, CDH5, POLR1G, GSTK1, RPLP2, PRPF6, EIF6, RPL10A, BOP1, CAVIN1, SNRNP70, DECR1, RPS19BP1, PLXNA2, PDHB, CAV1, ATP2A2, ACO2, RRBP1, ARF4, TRMT10C, CMSS1, PRXL2A, HDAC2, PHF10, COL4A1, UTP15, KIF5B, COMT, KRT10, MACROH2A1, PSMD7, PRPF19, DDX21, HNRNPK, MKI67, HNRNPAB, IMMT, HYAL2, G3BP1, KHDRBS1, CLTC, SON, PARP2, XPC, DNAJA1, PLXNB2, AHNAK, EIF3E, SUCLG2, CAVIN3, GCN1, EIF3A, NPM1, GIMAP1, SP110, NSD1, RBM39, MRPS18B, CEBPZ, COPG1, CLINT1, BMPR2, UTP18, RPS6, PRSS23, COX4I1, KRT19, HSP90AB1, SGO2, KRT14, PDLIM5, TUBA1C, CCDC71, SUB1, EFTUD2, SMARCE1, PSMD14, SPTBN1, DDX10, PSMC1, DNAJC13, HSPA8, ABCF2, RPL10, YBX1, GPX1, PCBP1, DPYSL3, RRP1B, HSP90AA1, ILF3, HEATR1, PSMC4, CCDC144A, RSBN1, RACGAP1, ARPC4-TTLL3, IDH2, MYL3, BRD7, RPL19, ADGRL4, H3-3B, RPL23A, CCT8, NOL9, ITGAV, TGM2, BAZ2A, SNRPA, HSPA9, CCDC47, SCP2, H1-10, H2AX, LOXL2, ATP6V1A, DDX18, COL4A2, PDCD11, FLNB, CCN2, JAG2, DDX27, MMP14, CDH13, COL5A2, VDAC1, HHIP, VDAC2, LTBP2, DHX15, CANX, SQSTM1, LRRC8C, XRCC6, EHD2, TOP1, ITGB1, CAPRIN1, GANAB, MTHFD1L, CD59, CKAP4, BMS1, TPM3, F5, IMP4, BCAS2, NRP1, ETFA, AEBP1, KNOP1, SP100, NOM1, LAMC1, RACK1, FAM120A, NSA2, RPS24, WDR3, MYO9B, PTPRF, LCOR, RTCB, NOC4L, TARDBP, SEC22B, NECTIN2, GNAI3, PDHA1, MAK16, DARS1, H1-5, H1-4, NUP98, CDC5L, RANBP2, EIF5A, WDR18, SPATS2L, WDR75, RPL28, SEPTIN7, GLS, NOL10, DDX54, PHGDH, BAZ1A, PC, NOTCH2, RRS1, RPS11, PTBP1, RUVBL1, NRCAM, UTP3, POP4, PPP1CC, AGPS, TOP2B, CAVIN2, GNB1, KRT18, UTP14A, COL12A1, C1orf35, RPL13, FUS, PNN, ICAM2, DHX37, RPL18, SNRNP200, NKTR, ZNF280C, LPCAT2, SMARCA4, AP3D1, PFKP, NOP2, RPS14, EIF5B, ITPR2, RPL5, SPTAN1, RAP1B, NEGR1, NUMA1, PELP1, HTRA1, MRPS22, DEK, ITGA3, FDXR, H3Y1, IGF2BP2, LMNA, XRCC5, RELA, ACOT9, HNRNPU, CRIM1, PPIL1, DHCR7, TMEM43, RAB1B, PROCR, SEC13, NOL11, U2SURP, MCCC1, SNW1, PCCB, NAT10, NOP16, CENPC, PAK1IP1, NONO, RPL3, HSP90B1, RPL8, ECI2, RAB2A, PLAUR, SEC31A, DDX41, FNDC3B, RSL24D1, RBM17, TSR1, RALY, FBL, RHOC, PYCR1, PGAM5, GZF1, HADHA, TRIM28, BANF1, DHX9, NID1, TBL3, RPL6, EIF4A1, NKAP, MYH14, PKM, AP3S1, RPS4X, MMRN2, PPAN-P2RY11, ACADM, PTPRK, CFL1, FASN, SUZ12, SDAD1, PRKAR1A, ATP5F1B, IMPDH2, KRT9, ITGB3, SUSD5, RPL38, RBMX, ATAD3A, RPS27L, SERPINH1, SERPINC1, RPLP1, RPL36A, NOP14, RPS15, ALDH2, SRP72, SFPQ, BCAP31, RRP12, VWF, ARGLU1, CAPZA1, EPHA2, RPL31, SNRPD1, JUP, TCOF1, AHCTF1, GPATCH4, IL6ST, SYNCRIP, PRPF8, APOB, RBMX2, EEF1A1, RPN1, RPL29, RUVBL2, RRP8, ATP1A1, PSMD2, MRPS34, SF3B1, SNRPE, PCDH10, NOC3L, BRD1, MYO1C, PXDN, RPL11, DYNLL1, RPL13A, HNRNPL, XAB2, RARS1, RPS8, SRPX, HSD17B10, RPS16, AKAP17A, SNRPD3, PDIA3, TUBB4B, CDH11, PEAR1, RBM22, WDR74, PGK1, CHD2, CAPZB, RRP1, RAB18, ITGB5, POLR1E, NOP53, PCCA, ACACA, TLN1, HNRNPH3, HNRNPA1, BRD9, TAF4, MAGED2, RABL6, RPS19, PSMD12, FBLN1, ERLIN2, PCBP2, SRRM2, NGDN, CACNA2D1, DAXX, RPL32, BLM, ZBTB11, PBRM1, PABPC4, SREK1, HIRA, CTNNA1, SNRPD2, ACLY, REST, HSPB1, RPL15, SUCLA2, MYADM, HNRNPH1, RPL9, ELOA, KRT17, RPS2, HNRNPC, EHD4, EPHB2, PRPF31, EDIL3, MCCC2, LYAR, SEPTIN11, HSPA5, ARL6IP5, FLRT2, SRRM1, PSMC5, MRPS15, UTP4, ZNF512, RALA, LRRC8A, CBX3, TFRC, COLGALT1, TCP1, CTNND1, SMARCB1, LRRC59, CD9, SRSF3, MPHOSPH10, KRR1, RPL27A, CDH2, DBN1, RPS25, MYO6, MTA2, MMRN1, TPM4, PABPC1, H2BC17, KRT7, ARID2, PTK7, HDAC1, LLPH, S100A10, LTBP1, TMPO, IDH3A, RPS20, RAB14, EPB41L3, H1-2, MACF1, PLRG1, TEX10, DPYSL2, DDX5, SUCLG1, CEP78, H1-1, CDC40, HNRNPD, GSN, NUCLEOLIN, PRKDC, SEPTIN2, MRPL43, CCT5, EDC4, SMARCA5, IQGAP1, CHD3, RPL18A, CCDC86, ETFB, PRDX1, ALDH18A1, ITGA5, ARPC3, FADS2, STT3B, CADM3, RMP64, ANXA1, RPL34, F2R, NES, HP1BP3, RPL36AL, FTSJ3, RPL23, ACTL6A, RPF2, SLC25A3, SLC25A5, EIF3CL, PNPLA6, PLOD1, CD274, SMARCC2, TAF5, RBBP4, SUMO1, WDR46, BRIX1, DLAT, RPS13, MAP4, NOP56, CDCA8, RBM25, TNFSF4, H2AC4, PUM3, ACTN1, AURKB, HSPG2, COPB2, UBAP2L
Column: mmc2.xlsx-Experiment_2_HUVEC_CT_NT_HA_Ab-Alternate_ID

Genes (12): ENG, EPHA2, NRP1, DKK1, CD248, CD44, LRRC15, TFRC, EPHB2, ITGA5, MCAM, EGFR
Column: mmc3.xlsx-ELISA_index_table-Unnamed_1

Genes (7): PTPRB, MMP14, PLXNA2, MCAM, ITGA2, CCN2, NRP1
Column: mmc7.pdf-0-ENG

Genes (20): EPHB2, ITGB1, ENG, CD109, LRRC15, CSPG4, CD248, CD46, DKK1, ITGA5, MCAM, ITGA2, EGFR, CTNNB1, TFRC, DPP4, CD44, NRP1, EPHA2, ALCAM
Column: mmc8.pdf-0-FAP

Genes (20): ITGA2, MCAM, DKK1, NRP1, TFRC, DPP4, CD44, CTNNB1, CD248, CSPG4, ENG, CD109, EPHB2, EGFR, CD46, LRRC15, EPHA2, FAP, ITGB1, ITGA5
Column: mmc10.xlsx-Sheet1-cDNA

Paper: PMC12447900 (part 4 of 4)
